Paper: PMC11379581
Source: Rummagene, which extracts columns of genes from supplementary tables. Genes are given as human symbols even where the study used another organism, and not in the table's order.

Column: main.nxml-Table_5-Gene
Genes (37): TPM2 PIMREG RXRB CAP1 NIT2 CPT2 ACOX1 WDR1 ACSL1 TRAP1 LDHB ANXA1 ITPR3 MYO1A MUC2 PPP1R12A ANXA6 LPP CDC5L APOA4 MEP1B MATR3 PLB1 CD36 ESYT1 XDH GFPT1 APOA1 HNRNPL GRB2 ANXA4 FLNC AMBP MYH9 NQO1 CNDP2 FHL1
